Paper: PMC11306640
Source: Rummagene, which extracts columns of genes from supplementary tables. Genes are given as human symbols even where the study used another organism, and not in the table's order.

Column: 41598_2024_68647_MOESM1_ESM.pdf-1-Unnamed_1
Genes (8): FANCD2 MKI67 ANLN ACTB PLK1 CCNA2 VEGFA ASPM
